Paper: PMC4791632
Gene lists read by software from the paper's tables and supplementary files (Rummagene). Names were converted to human gene symbols, whatever the organism studied; row order is not kept.

Column: srep22883.nxml--Up-regulated_genes
Caption: the most between women with PCOS and controls (Q < 0.05) are presented in **Table 3**  Fifty individual genes with the largest mRNA expression differences in adipose tissue between PCOS (n = 64) and controls (n = 30) (Q < 0.05) including uncharacterized (LOC) genesSymbolCD74SNORD48APOLD1IDO1MYL9NRCAMCYP1B1CYR61AZIN1STC1NEK7UCP2C1SPLEKHO2SNX10C1RSEMA3CLOC100132793SIK1LOC100133511EFEMP1GSTT2BCXCR4GSTT2Upregulated genesLOC100132761SLC7A10PKD1L2LOC389342MYOCC21orf81LOC729222COL8A1SYT17ANKRD20A1LOC100128888LOC654342PPFIBP1TSPAN18NBPF20FAM13ANFICFAM126BUGP2MOGAT1LOC100129905FAM129ALOC100128899GPTC1orf152
Genes (21): C1S MYL9 EFEMP1 STC1 UCP2 CXCR4 GSTT2 PLEKHO2 NRCAM SEMA3C CCN1 SIK1 AZIN1 APOLD1 NEK7 GSTT2B IDO1 C1R CYP1B1 SNX10 CD74

Column: srep22883-s2.xls-Table_S1-Table_S1_Genes_differently_expressed_in_adipose_tissue_from_women_with_PCOS_n_64_and_controls_n_30_Q_0_05_sorted_in_alphabetic_order_cohort_1
Caption: Supplementary Table S1
Genes (1405): POM121C PRR14 TADA2A MAPK8IP3 INPPL1 SNX10 SF3A3 DHFR2 ZBTB7B UBN2 FAM170B MMAB RBM18 MRPL30 LEPR ARHGDIA VEZT AQP12B NUP62 WRNIP1 MAP3K7 MRPS18A PRPF4 NEDD9 PPTC7 MRPL18 LIMS1 ATF1 BACE2 APP FAM178B CTBP1 PARVB HYAL3 TJAP1 DNAL1 ZBTB40 SLC2A4RG RAP2C PRKCSH PUM1 MAML2 MYCBP2 AP2M1 NR2C2 PNMA3 MRPL57 ATP2A3 EIF3CL NAIF1 KCNH6 LEO1 SPSB1 ZNF776 PML DIMT1 XCR1 PRKACB INTS1 SLC30A1 STK17B TTC17 KLHL2 ZNF837 NDUFS7 GALT SNX32 ANAPC11 MEA1 GCC1 PRLR FOXN3 MRPL3 SLC44A4 PURA CNKSR1 BOC SLC25A45 BRSK1 SNRPB2 MANBAL MFAP3 HAGH MOSPD3 WDR73 SACM1L LAS1L TCF20 CENPB RPF1 DSC3 DPH3 NCOA1 MYOZ3 CSPG4 GCLM ECPAS TTC14 SMYD5 LYPD2 UCP2 EFCAB7 SPATA20 APOLD1 RBM39 SRSF5 TMEM33 IL1R1 UACA WDR83 PPCS MC1R SH3PXD2B KPNA1 RPL21 PPP1R3E CCDC121 SERPINF2 HIGD1A TSR1 RANBP1 EIF4A1 CLN3 KANK4 TYK2 ZNF549 ZMYND8 KNTC1 KAT6B TRAPPC5 UBL5 PHF20L1 SCAMP4 CIBAR1 SNX6 ARID5B CRBN VPS16 PLPP3 UGP2 RND2 RPL9 TCP11L2 DNAJC2 BMS1 NFAT5 LEPROT NDUFA7 DDX27 PHKA2 RPL6 NKIRAS2 SMURF1 THEM6 SMAD3 UGGT1 DDIT3 TCEAL3 NPAS3 PLAAT5 CLEC4G PIK3R2 CCN1 HSP90AA1 TMEM231 LAMB1 LRRC41 CD302 ZNF160 G6PD PPP6R3 GREB1 WWOX NOMO1 BZW1 PPP1R14A ARL3 ARHGAP28 TMOD1 DLGAP4 RAP1GDS1 BIRC2 SMARCA5 MAPK3 SLC46A1 PRR3 PNKD AKAP13 NNMT AGTRAP H4C3 NFKB2 RBPMS CCNY ENKD1 MYLK4 RAX2 SYNRG GARNL3 ABCA5 MED16 USP21 RBCK1 CNST ZRANB2 HAPSTR1 AARS2 XAB2 MAFF PLEKHB2 ZNF641 RHOBTB1 RUMY1 DDX19A SMAP1 RAB6A TDRD1 SYT7 PCBP2 BPTF TSEN34 COX19 ZNF512B GMDS ZNF362 MED10 DNAJB6 RPS6KA4 TRPC1 MED28 GNPAT SKAP2 TAF1 PAXIP1 ACTB DBT ATP5PF MED29 SMU1 UNC119 ATF7 SETX MTA2 RNF220 MLXIPL FBRS INO80 UBQLN1 MEIS3 CYB5R4 CCDC102A GALNT11 SETD2 VWCE PHGDH ZZEF1 RPS6KB2 SQLE FAT4 AKAP10 PGAP6 DFFA TAF7 HECTD2 EXOC6 PPIA ANK3 SNX12 HSPB6 USP9X SMIM29 STX16 ASXL2 FBXO38 NXF3 C6orf136 STMN3 SPRY2 MRPL11 ERGIC1 DSTYK MMADHC NBPF1 YTHDC1 E2F5 AKAP12 NUAK1 PSMG3 NBPF20 FAM110D NAPG CPSF1 YIF1B SH3BP1 SRFBP1 SHC1 SPOCK1 DDX41 SAT1 CNOT1 ARHGAP12 EVI5 TTC32 TCL1B PNPT1 TBC1D10A GTF2I C1S F8 SEMA3F CPT1A BTBD10 PKD1L2 CD74 DDB1 CYLD MPDZ MED27 INTS8 COQ8B SCAMP1 EBP RTN2 ZBTB16 RPS19BP1 NF2 SEC16A SF3B2 MCHR2 MCL1 KIFBP HBS1L ANKRD17 MRPL42 ARIH2 ZNF585A PCLO TIPE1 LSP1 NFKBIZ RUSF1 TMEM175 G3BP1 WDR1 UNK CELA3B ZNF410 TMEM126B PUS3 CERS2 DISP1 RDH11 KPNA3 RBBP9 RNF126 LTO1 MARVELD1 GDI1 HERPUD2 FICD CRTC2 DEPDC5 HLA-DRA RFC5 MOGAT1 TEDC1 ZNF606 UBE2H NSMCE2 ADAMTS18 PPP2R5E LAMP2 DOK5 ZNF514 PDCD4 SLFN5 RYBP CWC25 HK2 TMEM214 EED MRPL22 CD79B VAMP5 ANKIB1 QNG1 GPT ISG20L2 UBXN8 MTPN TUSC3 CXCL2 BRAT1 HIF3A PPP2R5D WSB1 NOTCH1 ZNF827 LITAF CNPY3 TMC4 TARDBP TMEM61 CDK11A AQR ZNF444 PLEKHA1 BRD8 AMT SLK FAM217B EMC10 HRH1 SHC3 AIF1L NAV3 RFK NME6 ACER3 FAM229B ATP5IF1 TMEM138 MEGF8 EP300 PIK3C2A ABI2 CEP126 ZNF605 EIF4E SLC9A5 SCGN NFE2L2 GMPPB PTPRF OSBPL5 FBH1 ZNF254 OSBPL1A RAPGEF1 HYCC2 WTAP CYP4F12 ZNF687 C1R NFIC CAP1 CSMD2 CD151 MGRN1 RTN3 GART TXNDC15 RHOA TBC1D24 SETD6 ALKBH8 BCL7C POU2F1 AAK1 PDE9A PCNT SCOC FXYD6 DDR1 CLTCL1 SMARCC2 PTPN9 PNPLA8 SHQ1 ASAP1 SYNJ2BP MATR3 GNPTG NRDE2 IRF2BP2 ZNF567 MOB1A PAFAH1B1 AGGF1 IKZF4 CLK3 SF1 SS18 SERPINI1 TSG101 RASIP1 SOX18 PEDS1-UBE2V1 ZNF773 TNRC6A PEX14 ANTXR2 GAL3ST4 CTDSP2 TRAPPC8 ATP5MG NCBP1 VPS41 MARCKSL1 NETO2 ARHGAP30 ZNF770 GPR19 IDO1 PPP2R3A FAM120AOS SEC11C HPRT1 SH3BGRL POLR2F SNX14 EVL IQCN MYL9 TTC7A ATP5F1C DEK SF3A2 BCS1L ANKRD20A1 IL11RA AKIRIN1 TSC22D1 KCTD2 PGAM4 RNF115 TMEM54 ADAMTS1 RNF40 CTSC GHDC SSBP3 SPPL2B ZNF207 ATG9A CTBS SYPL1 GIPC1 CAPZB KIF27 CHORDC1 HOXA6 ZNF93 ABHD12B MAGED2 ASPSCR1 CCT6A RAB3GAP1 EXTL2 NME3 BMP2 LMO4 ABR SUCLA2 ZNF282 ZNF133 SRPK2 GNAI2 LBR PPP1R9A SLC20A2 SLC7A10 TMEM185A EAPP PCYOX1 SRGAP3 YIPF1 PLS3 NOMO3 FAM86B1 TGFBRAP1 EHD2 SCAF4 GCC2 NRBF2 ICA1 DDX46 TEAD4 GTF2F2 ZSCAN2 OPA3 RASL12 RBM12 UBE2G2 DNAJA4 OPLAH PRPF40A NSG2 CD69 ZNF148 MRM2 PACRG IMMT SHISA5 PTK2B DCAF11 TXNDC5 DNAJB14 TOP3A FBXO9 ZNF462 SPTLC3 RHOT1 FAF1 CFAP410 TAOK1 MAP1LC3A WHR1 ZBTB14 RBMS1 KLF10 PPP4C ARRB1 SPAST PMEPA1 TSPAN18 MXRA8 ATP9A PIGN ISCA1 SSX5 RPUSD2 METTL9 NUDT15 HOXA3 SNRNP200 BCKDHA CHMP2A MLF2 PPP2R5B SYAP1 IL6ST GSDMD HMGN5 CSDE1 BEND7 TBC1D4 CRACDL PGM3 RALGPS1 DVL1 YWHAH YWHAZ SNX27 UBE2E1 ZYX SLC13A3 LTF ADRM1 RFFL COPB1 GGPS1 NRP2 RARA ZMYND11 TP53I13 CELF1 G3BP2 MEF2D RAPGEF3 IFI16 SOX7 ADIPOR2 VEGFB CCDC15 TIMM10B VEGFA SAFB USP24 PKD2 SRGAP1 APEX2 SOX13 MTRF1L MYH14 SOX4 BANF1 ZFP91 SOX30 UPF2 ZNF3 SPTLC1 SLC35E3 CC2D1A TRABD TCEAL9 ZNF579 DDX19B MMGT1 CLN8 RPAP2 SPG7 HINT3 EHD1 EIF4G2 TM7SF3 PPARG SLC7A6 KBTBD7 ANKRD13D SOS2 GPR65 ADISSP GMEB2 EFEMP2 AVEN USP13 ZNF580 SLC12A6 SHKBP1 CALD1 SELENON SLC25A10 IL32 TPM4 SHLD2 NDUFAF7 PSMD4 NDUFV1 DSTN GAB1 SNAPC4 TKT TENT4B RBFA IL15 LIG4 HMGXB4 NUCKS1 ANXA11 NDUFB6 GLI3 DDN RORA DCAF7 RNASEH2C PALB2 KCTD18 RASAL2 CXXC5 RABL3 UTP23 PLXNA4 FZD4 CSNK1D ALG10B IFIT3 WASHC1 ZCCHC14 PLSCR1 NCSTN PPP1R1B CSK ARHGEF7 GNL3L PTGR3 COPB2 BAZ1A AUTS2 MAP1S GNPNAT1 SEMA3C ACVR1B ADRA1B PIGX ZHX3 STIM2 TMEM44 TPD52L2 SPIDR DRAP1 ZNF728 MINDY3 KCNIP2 COQ7 GAK PIK3R1 PLEKHO2 TLCD1 TIMM17A S1PR1 PDLIM1 IGFBP4 VAMP4 LMLN TRAPPC13 QKI NDC1 CCDC174 MAT2B ETV3 SSBP4 TRAFD1 SEH1L PROK1 NEK7 ACTR3 RPS24 CDC42SE2 RAVER1 TMEM128 PCGF3 BRPF1 MYO5C SH3PXD2A PLSCR3 AKTIP TGOLN2 PWWP2B MRPS25 ASAH1 THEMIS2 CNIH1 MYO1C ZNF839 UBALD1 TOX2 METAP1 RAB5B DNAJB12 LRRC75A RALGDS YPEL3 HDAC7 GPX8 NTM PRICKLE1 ZNF699 SRP54 ADAMTSL3 MAPK14 SAV1 PDLIM5 THAP2 PFDN5 ING5 TFPI PRKRIP1 LPAR4 PCTP SSH1 FRS3 ZXDC PRPF6 FAM219A DIP2C MBD6 IFNAR2 PRKCZ GNB2 NINL CMPK1 TTLL5 MSANTD3 STARD3NL NOL12 VPS37A LIMS2 EVC NUP107 NDUFB8 SERINC1 VRK2 MLYCD ZNF12 LRRC8A SLC66A3 GPBP1 TRMT10C TAF15 LRRCC1 TFPI2 TMEM39B CUEDC1 UTP3 DUSP8 EML2 FAM13A PDXK CXXC4 ZNF644 RASSF1 GNG7 SELENOS RNF130 ARK2C PTCD2 RP9 RNF13 FNBP1L ANKRD11 PHF20 NWD2 ASF1A KLF13 OR2A42 DOP1B COPS7B P4HTM CCDC92 PHTF1 ACAD9 FOXC1 RAD50 XXYLT1 FAM107A RELL1 THRAP3 CANT1 MYOC NPAT NUP98 CERT1 TLK1 CMTM4 SIRAL1 LGALS8 DDX42 USP1 MXD4 TCF4 ACOT9 ELMOD2 B3GALNT1 DMAP1 HAUS2 YTHDF2 PINX1 PTPRA SDCBP CFL2 PDE8B PELP1 SRGAP2 WBP2 POTEF GSTT2 GAREM1 DUSP6 PPP4R1 UBB RBM43 CNIH2 PPM1B DUSP1 PSMA3 FAXDC2 CADM1 LRFN4 UQCC1 CDCA8 PKN2 TAB2 ERCC2 NEXN FBXW11 GBP1 CXCR4 ADNP2 STX7 SVEP1 HSPD1 RBM42 RBPJL MSRB2 AHCY ATXN2 RFC4 CNBP ATXN7L3 ZC3H12C RFX1 NPEPPS DNAJC30 ENSA PRRX2 FHIP2B SIK1 TMEM74B LATS2 CTPS2 DEGS1 FOXO1 FTH1 LPGAT1 RBMS3 VEGFC GSKIP ADCY6 EBPL CCDC88C STXBP1 ZNF264 UROS PPP2R5C ZBTB43 GTF2E1 FRG1 BYSL ITPR2 NAT9 CYTH3 RPL41 CLN6 BZW2 CIAO1 COL8A2 BANP SHE HMCES NSMCE1 ACTG1 AKAP8 MPZL2 PAPSS2 RBM3 ADAP1 BORA TAF1D NAE1 DPP7 SLX4IP TAF1L RETSAT NFIX REST TBX15 KIAA1328 SEC31B CCDC149 KAZALD1 OR52W1 RAD21 MXRA7 MTIF2 CCL21 SCARF2 LAMA3 IL17RC SUCNR1 YIPF4 FLI1 NFYB TRIM27 CMTM6 NOC4L GEMIN8 COPA RBM12B RABGAP1 TBC1D10B CLIC4 MKLN1 SLC35E1 YIPF6 QRICH1 TOE1 PLIN1 IFI27L1 GMEB1 HPS6 ZNF789 IFFO1 RAP1B FNIP2 SLFN11 BCL2L1 CXCL14 RAB4B NME4 CD8A HM13 GNA12 GAR1 GSTT2B MAP3K6 HLX SETD3 PFKL KLHL20 PTPN18 YWHAE SLC30A5 ALMS1 ZNF343 MGAT2 ZBTB8A COG5 NECTIN3 GOLIM4 FKBP3 TCP1 NSMF SH3RF1 ANAPC1 PDXDC1 HOXC9 PHACTR2 SLC67A2 AGO2 MSS51 INKA1 STOM GPR161 WNK1 SYT17 PLA1A CDC14B E4F1 CLEC16A SAC3D1 ZNF700 YEATS4 RXYLT1 SERINC3 BAGE5 CS ZNF570 MLLT6 TNNC2 PTGER3 NR3C1 METTL17 TRUB1 ZNF654 ZNF395 UBE2V1 ZNF385D TMEM53 PON2 STUB1 TAF9 FRMD4A ATG4B RRAS2 KLF4 C6orf141 HECW2 MZF1 PTRHD1 UBLCP1 PLCB4 H4C12 SLC25A14 B4GALT7 RRBP1 PHRF1 GGCT STX5 FZR1 CEACAM1 CREBRF NDUFA12 VDAC1 ICE2 D2HGDH DMTN KANK3 DIAPH2 TXN2 FGD5 RWDD1 RAB5C VPS13A TRIML1 ABHD16A CYP27C1 IPO7 ATP1B3 SLC12A8 TMEM184C BRI3 ZNF562 SYT11 SUPV3L1 RAB11FIP5 EFEMP1 ADSS2 SPIN3 NMUR1 TRIM37 BTBD1 DSN1 SCML1 TUFM EHBP1 NIBAN1 USP48 PLCB1 UPF3A SDHC DHRS1 CNN2 UBE2Q2 SCN3B TMEM268 HMGB1 PKP4 SPSB3 STARD3 RPGR EBF3 CHPT1 FAR2 DORIP1 TDG OXLD1 DNAJC5G ZDHHC8 CRKL UST ZNF234 PNMA1 KCTD12 FKBP5 KCNB1 NIPBL CHD8 EEF2K ZNF407 BCL2L12 LNPK KNCN ACSL4 PTPN1 DEPP1 FOXRED1 BBX CALM3 TRIM5 SNRNP40 COX8A ILK VMA12 PER3 NCKIPSD MTF2 STARD13 SBNO2 HOXA2 PICK1 HPS5 CLIP1 EFR3A ZFHX3 DEDD PPP2R3B SCNN1D SIX5 SEC23A AIFM1 TLE5 ENPP2 TWIST2 CTNND1 HNRNPUL1 NUPR1 PXDC1 PABPC1 HEMK2 TCAIM MAP2K4 OSTC MS4A1 BMAL1 L3HYPDH TIAL1 TNFAIP1 HNRNPR LAMA2 INTS13 PACSIN2 CTNNAL1 RTN4 ANKLE2 MED19 PPFIBP1 SUMF2 UNC5B POMC RPLP0 NNT LEPROTL1 PKM GTPBP8 ADK PTBP3 SLC26A8 CAPS PSMD14 COL8A1 GOLGA8A FOXJ2 TNPO1 METTL6 BBS4 TLN1 RAMP2 ANKRD53 FYTTD1 AHCTF1 PNPLA6 FLT3LG FKBP1A HMG20B TP53INP1 UBE2V2 LIN7B RAB9B SYNPO2 KTI12 CAMK2N1 RAB13 SGCG TCF25 MAP2K3 PDE4B NRCAM HEATR6 TSR2 ELF2 EEF2KMT TPT1 MCRS1 SLC26A6 DNAJC27 SERPINA10 BPNT1 RPL27 PDE7B NASP FBXL18 LCMT1 PHF23 PIAS4 IDO2 GFM2 SAMM50 DTD2 RBFOX2 AP1AR POGZ RHOQ CHRNB1 ZBTB20 FAM234A FES IRS1 MEF2C TSLP ZNF565 CLCN6 MITF YAF2 YY1 NOCT CRYAA CDK9 MEOX2 ANKRD40 PON3 KCTD20 WDR37 LARP4B CYP1B1 SDR39U1 STC1 ZNF689 GNB4 HNRNPD STARD7 GNB5 ZKSCAN1 MSL3 AZIN1 SEMA6D SMARCD1 TRIM6-TRIM34 DHX15 TACC1 TRRAP NEMF PLA2G15 EDARADD HDAC2 TRIM52 METTL27 C9orf72 NEMP1 NUBPL PSMC3IP NPEPL1 SEMA6B DYRK2 FLYWCH1 PLAAT3 THOC2 TFIP11 CEP68 MPV17L SLIT2 SIRT2 ITPRIPL2 PTGES3 PSMA6

Column: srep22883-s7.xls-Suppl_Table_3-Unnamed_1
Caption: Supplementary Table S6
Genes (167): ACOXL BFSP2 SLC16A8 JCAD PTGFRN NDUFS7 MUC12 ZNF628 CRX ZBTB12 NBPF15 ANKRD11 PNPLA5 SSBP2 HSPA4 WDR37 RNF207 MKX SLC6A4 GALNTL6 RASA3 MARCHF11 STUB1 CNN3 HOXD8 PDX1 SH3GL1 KDM6A IQSEC2 NR2E1 SEMA5B KCNA2 PRLHR TFAP2B RNF157 PODN MAPK12 AADAC SYNDIG1L ZIC1 GDF2 KPNA3 WNT7A SHISA6 CHP2 COTL1 CRIP1 PSMD6 SYTL3 SYP BPNT2 SLC5A7 SLC9A9 ZNF709 CDC42BPB IZUMO2 ADARB2 DGAT2L6 FCRL5 USF3 BRF2 RADIL BORCS6 ZNF727 SYNJ2 ZFPM1 ANKRD6 ORAI3 NALF1 ZSCAN25 UBALD1 PSKH1 TGOLN2 ARF5 MYPOP UST SERPINA5 KRT26 ARHGAP31 UTF1 DCSTAMP HIGD2B ANKRD33B MOGAT3 CIMIP2C HSD17B8 C18orf32 OR52W1 SCHIP1 KCNK6 SHANK1 OTP VASH1 TUBGCP3 FAM47E TAF4 ZNF510 STC2 FAM193A PDGFC R3HDML FGF23 TCF7 CRYBG3 CELF3 SNX8 MRPS26 ZNF543 ERN2 FGF17 CHSY1 HDLBP COL5A1 CCL2 PRDM5 SUSD1 SNX22 PRADC1 IQSEC3 DUSP5 RCAN2 AP2A2 CDIN1 AKR7A3 FAM168A INTS4 POLD1 ADGRB2 CCDC152 ADPRM ACADS ZNF831 PSTPIP1 ELOVL5 GKN1 ALDH1A3 BMP2 OVOL1 NAA15 HTRA3 FBLN5 PAPLN RORA SOBP RASGEF1A FAT1 PROX1 FLOT1 FOXG1 SLC35B4 IGF1R ASCC2 SAV1 GALR1 CNOT4 TUBGCP2 RFTN2 ZBTB7A SLC27A3 TSPAN2 MST1 CACNA1S KCNH4 CELF2 CHMP7 ALDOC TENT5C
